Paper: PMC11282667
Gene lists read by software from the paper's tables and supplementary files (Rummagene). Names were converted to human gene symbols, whatever the organism studied; row order is not kept.

Column: 12865_2024_639_MOESM2_ESM.pdf-0-IGLC2
Genes (22): MT1X MDK LYZ CCT2 S100A9 APOC1 PLP1 CDK4 C1QB TPSAB1 SPP1 KLRD1 PTPRZ1 TPSB2 SEC61G S100A8 MT2A NKG7 EGFR CLU MT3 CPA3
